Paper: PMC7505843
Source: Rummagene, which extracts columns of genes from supplementary tables. Genes are given as human symbols even where the study used another organism, and not in the table's order.

Column: 41598_2020_Article_72352.nxml--Abbreviation
Caption: three vasopressin, four 5-hydroxytryptamine, one prostaglandin I2 and one thromboxane A2 receptor (Supplementary Fig. **1**)  Vasoactive receptors and ligands assayed in this studyADRA1AADRA1BADRA1DADRA2AADRA2BADRA2CADRB1ADRB2ADRB3AGTR1AGTR2AVPR1AAVPR1BAVPR2CHRM1CHRM2CHRM3CHRM5CHRNA1CHRNA2CHRNA3CHRNA4CHRNA5ET1ET2ET3HTR1AHTR1BHTR2AHTR2BPTGIRTBXA2R
Genes (32): ADRA1A, ADRA1B, ADRA1D, ADRA2A, ADRA2B, ADRA2C, ADRB1, ADRB2, ADRB3, AGTR1, AGTR2, AVPR1A, AVPR1B, AVPR2, CHRM1, CHRM2, CHRM3, CHRM5, CHRNA1, CHRNA2, CHRNA3, CHRNA4, CHRNA5, EDN1, EDN2, EDN3, HTR1A, HTR1B, HTR2A, HTR2B, PTGIR, TBXA2R
